Paper: PMC8188185 (part 3 of 4)
Source: Rummagene, which extracts columns of genes from supplementary tables. Genes are given as human symbols even where the study used another organism, and not in the table's order.

Column: ADVS-8-2003897-s003.xlsx-Table_S11-Unnamed_35
Caption: performing differential gene expression analysis to identify the identity of each cell cluster (Table **S2**)  Supplemental Table 2  Click here for additional data file
Genes (1268): VPS26A, DPH3, EFNA1, MARCKSL1, HSPA5, LRP6, SRA1, LLPH, ATP6V1G1, SLC6A8, GADD45A, H2BC12, VSTM2L, SLC11A2, ZNF207, HEXIM1, PTMA, ATP6V1F, ADRM1, AKIRIN2, ARL1, EGLN3, LRIF1, B4GALT1, WEE1, PRR14, MYG1, UPF3B, NT5C3A, FRMD8, PRDX5, SHC1, RANBP3, NIFK, EIF4EBP1, LIN7A, DDX39A, UBE2D2, MAP1LC3B, TFF1, SNW1, SELENOM, TSC22D3, RPAP3, HCFC1R1, CAMLG, NDUFV2, MICOS10, ATOX1, DYNLL1, TRMT112, GABARAPL2, SAE1, TMEM158, MRPL20, EZR, CHCHD10, UFL1, CCND1, CNBP, IMP3, ZG16B, AKAP8L, ATP5MF, C3, FTH1, ACOT7, H2AZ1, AHNAK, TRAPPC2, ARF6, DHCR24, CEBPB, NAPA, NPM3, ATP5F1E, SUMO1, SLC25A38, FKBP4, PSMD11, GGCT, RPF1, PHC3, SPTSSA, EXOSC4, POLR2F, DHRS7, SFPQ, THOC2, CAV1, BAX, PPP1R15B, FGFR4, FAF2, PARK7, MCTS1, KPNA4, PTRH2, CHMP2B, ZNF281, NAMPT, MET, UBALD2, PIP4P2, S100P, XPA, MAFF, ASCC3, PCNP, ARPC5L, TDG, EMC6, AVL9, POR, RNF181, TMEM138, PRPF6, H3-3B, CTSH, TMCC1, S100A11, H4C5, TECR, FBXO3, H4C8, AKT1S1, KIF3A, SERTAD1, ITGA3, CZIB, KANSL2, MT2A, MRPS30, EDN1, CIRSR, MRPL33, TMEM106C, DCP1A, RAB18, NAA20, CEACAM5, IMMP1L, RASSF1, FCGBP, RBM27, YPEL5, ACYP1, CISD2, VCF1, SNU13, ZC3H15, POLR1F, MPLKIP, PHB1, PELO, ST3GAL5, TIPARP, UQCRB, MRPS34, MTCH2, TIMM10, TM2D3, FLAD1, YTHDF2, MAFB, MSI2, GIGYF2, RIT1, ZNF230, EMC2, CD70, PRPF38A, ORMDL1, TTC27, ELOC, REG4, QTRT2, EIF2S2, FSTL3, PITHD1, TMEM70, MAFK, TMEM208, YAF2, CALB1, TRA2B, CUTC, TMEM183A, ZNHIT3, ZRANB1, CLMB, MMP28, CEBPG, TMEM50B, C19orf33, GPN3, PLEC, DNTTIP2, MAGEF1, SF3B4, CFL2, UTP25, AK1, TIMM44, TIMM17A, MTRFR, EIF5B, SETD3, CTNNB1, SLC20A1, MCM7, TEX30, HSPA1B, UBE2V2, RRBP1, GADD45G, AHI1, ADM, PDLIM7, NAA50, ZNF544, TOP1, PON3, ATG101, SAT1, NOP10, BTG1, MT1A, CDC27, TMEM68, GTF3C4, PRDX3, SAT2, BEST2, OTUD5, MANF, IER3, KCNK5, FKBP5, DYNLRB1, PNN, CD74, GNL3, PDCD10, ACAT1, NOP16, NQO1, RNPS1, LGALS1, CRTC2, ERBB3, H2AC18, ANAPC13, KIF22, ADI1, ATP6V1H, SMIM15, BUD31, FABP5, TINAGL1, SH3GLB1, COX6C, DYNC1LI2, PSME2, JUN, CYCS, COPE, S100A16, CCDC91, PTK2, POLD4, U2AF1, ACTR10, PRCP, CHIC2, STRAP, ATF7IP, SDE2, ZMYND8, ZNF227, CACYBP, WDR54, EIF4A3, SLIRP, CFL1, ITGA2, FASN, DUSP10, AKIRIN1, NHERF2, ZNHIT2, TVP23B, ARL13B, ILF2, LUZP1, DAAM1, ATP6V1C1, UBE2L3, TSEN54, HIGD1A, NFKBIA, SEZ6L2, ZKSCAN1, ARL6IP5, CAPN10, TAF7, PDK4, MYEOV, TMSB10, SLPI, NOP58, PSMD7, DUT, NICOL1, H2AC6, S100A10, ZFP36L2, HSPBP1, RPL7L1, GNPDA1, TBC1D23, VAMP2, CP, MKKS, RAN, SKP1, GEM, UCHL3, COX7B, RBM18, HMGA1, VMA22, PSMB11, TCEA1, MRPS11, METTL21A, ZC3H12A, NOSIP, PMS2, PLA2G2A, HNRNPC, HSD17B10, ALDOA, SRSF3, DDIT4, SPINK4, SIAH1, CDC42, CEBPD, NDUFA13, SPTY2D1, TAF12, TMC5, RIMOC1, AGR2, DNAJC2, CCNH, ZBTB43, COX11, PPIH, LCN2, HOXA10, DUSP1, GABARAPL1, CALD1, MED31, NSRP1, UBA3, TRIT1, TMEM59, ZNF226, SRRT, CDKN2A, CCT5, C1QBP, HDAC3, HNRNPA2B1, ATP5MC1, DDX55, ELOF1, HOXB6, GGNBP2, KTI12, CDC40, JUNB, GGH, CRIPT, USP14, RPS26, LRP5, TUBA1C, ZMAT2, NUDT9, GTF2H1, MYNN, NR3C1, TYW1, DDX24, PFDN4, GMNN, AZIN1, PCBP2, PSMA3, ESF1, AKR1A1, RFC1, EIF1, CAP1, TMEM45A, CAVIN1, PFDN1, H2AC8, WHR1, MRPL52, VIM, IDI1, TNRC6A, RGMB, ASNSD1, PYURF, CDC42EP5, POMP, TMEM141, COPS3, DDX41, UQCRFS1, MRPS23, HNRNPH1, DCAF13, BNIP3, GOLT1A, PNP, CHPT1, STX1A, HSPA2, GET3, ALG2, VPS35, ATP6V0B, IRS1, CAPZA2, RLF, HLA-DRA, UQCC2, SEC62, TENT2, CAPG, CCNI, FOS, FRAT2, NUDCD1, SAR1B, PRDX6, SURF6, RRP15, PPP1R2, OTUB1, PIP4P1, RCHY1, CDKN1B, NDUFAF8, DDX3X, IFI6, SNRPA1, LTO1, TXNDC17, MOB2, WDR83OS, SYF2, IK, SPCS2, PSMB3, HNRNPDL, SPPL2A, H2AJ, OGFR, NSMCE3, LTBP3, PCSK1N, VCPIP1, NOLC1, APLP2, TMA7, C1orf35, ANKRD12, KTN1, HSBP1L1, NUDT5, SLF2, ALDOC, CDC123, SELENOK, ZNF593, RETREG3, SRSF2, CSNK2A1, CAV2, ANPEP, PSMB7, UTP6, LUC7L, MTCH1, NDUFA3, KPNA3, MYL12A, PIM3, C1orf52, ANXA2R, MOB4, MSN, CYRIB, PSMB1, UNC119, LGALS4, PLOD2, XPOT, TSN, ARL6IP1, XTBD1, SNRPB, SNRNP48, TUSC2, MRPL21, MAOA, THOC3, GADD45B, SURF2, SPINK1, RHOB, XRCC6, METAP2, DYNC1LI1, POP5, SLC25A33, MED26, NPRL2, RP9, RBM4, RABAC1, YRDC, AFTPH, CHMP1B, CD44, CREBRF, ITGB4, EBAG9, ATP1B3, MIA, ATP6V0D1, SOX4, NOP56, TESC, MTHFD2L, CCDC12, SLBP, C6orf136, PSMC2, NDUFS2, RBM22, ZNF830, RPS6KB2, COX20, DUSP12, XBP1, CITED2, TMEM11, PEPD, TFDP1, FASTKD4, TSLIG1, GOLT1B, HSPA8, SRRM2, COL6A1, VDAC2, RTF1, YPEL3, ERRFI1, EIF5, POP7, MTFR1, PSMC6, BTF3L4, STK16, TFG, SERINC2, RAE1, MT1X, SLC25A39, CLASRP, WBP4, FXR2, SRSF1, BANP, PSMC5, HAUS2, SAP18, GLTP, YTHDF3, CDR2, TUBA1A, SRP54, SELENOP, DHX29, EMC4, RNF114, BUD23, NEK4, SNRPB2, RNF128, SERPINB1, ARL16, NDUFB1, WDR46, TPD52L1, ZNF394, BCL10, PERP, KLF6, PPIE, MLEC, S100A9, ATF4, CTSD, COXFA4, PLP2, POLR1C, CCDC167, PAIP2, NUP160, MRPL47, TUBB, SLC12A2, BUB3, DNAJC19, FIP1L1, UBE2B, RGS2, SIRT7, HTATIP2, HNRNPAB, SUGT1, XPC, NABP2, CMC2, ANXA5, IER5, NDUFB6, CIART, UQCC3, DNAJB6, C8orf76, TFPT, HOXA5, PTGES3, KPNA6, DHTKD1, C12orf75, NDUFB2, MRPS18B, PIN4, HERPUD1, SCML1, NDUFC2, AQP3, C11orf58, NDUFS8, ZSWIM7, EIF2B1, NDUFAB1, SLC35B1, SLC7A6OS, MRFAP1L1, IST1, TGM2, DEDD2, RPA3, BRIX1, PPP2CA, RNF19A, UQCC4, PNISR, DAD1, PTP4A1, MLF2, C11orf96, CHD1, HSPA1A, ZNF644, IRF2BP2, PRR7, MRPL32, SRSF7, NAXE, MRPL22, MAGOHB, NDUFA6, BCAS2, PPIB, SENP2, EEF2KMT, SNF8, CDADC1, PHLDA1, PPAN, POLR2I, C11orf86, JMJD6, RPP38, UBE2Z, HSP90AA1, SLC52A2, HSPE1, A2M, DCTN5, NFIL3, PHF20L1, ALG13, POLR2K, RNF146, RNASE1, MALSU1, UBE2D3, FRG1, UBXN2B, ID1, YIPF4, MT1E, GLRX2, ZC3H3, ELF3, EID2, RRAS, CDC34, ISCU, MAD2L1BP, BAG4, NDUFA12, REXO2, RPL29, SEC22A, MED21, PPP2R3C, RPS19BP1, GHITM, LSM14A, RNF167, VCAN, H1-2, PDRG1, ITGA1, CTSL, CLDN4, OAZ2, COPS9, SS18L2, POLR2B, SEMA4B, GPX1, REXO4, TXNIP, UBE2A, DBR1, KIN, PSMA7, IMPA1, IFRD1, TMED5, SREK1IP1, COXFA4L2, RARRES1, RHEB, BRMS1, PPP4C, NR2F2, SRP9, PSMC1, PPP2R2A, TBCE, ZNF326, CALR, ZRSR2, NDUFB9, TUBB4B, PPP1CB, TIMM22, SCAMP3, RSRC2, ZDHHC7, ZNF622, PEF1, PLCD3, RARRES2, MRPL34, MGST1, ODC1, NDRG1, AZI2, TXN2, TIMP2, ZNF419, EWSR1, KRT10, CA9, LTV1, WDR45B, MAFG, GAPDH, LAMTOR2, PRDX4, IREB2, GTF2B, AFMID, STC1, USP8, NOL7, BCL6, ATP5F1B, PSAP, SAP30BP, SIX1, ZFP36, PRMT1, GNB2, PDLIM1, TBPL1, CCNL1, C3orf38, WSB1, AIMP1, PEA15, BLOC1S2, SDHB, LSM1, RPL26L1, NEU1, ANXA2, NGDN, SNCG, TPD52, KPNA1, SMIM26, DEFB1, ATP5MK, TXNL4A, DNAJC12, CSPP1, CHCHD3, FBXO32, SELENOS, UBQLN1, PSMD6, ATF3, RAB11A, TERF2IP, E2F6, ELP5, NAA25, MRPL42, ABHD5, H2BC5, PSMC3, NCBP2, ITGB1, ZFAND2A, LYZ, TMEM79, SMIM14, STOM, MTX2, MCRIP2, FAM133B, CLDN2, ADISSP, GLRX3, MCL1, H2BC11, SLC35A2, UTP3, GPRC5A, DLG5, TBCC, PTOV1, EIF1AD, EIF2S1, TRMT10C, BAZ1A, EIF3I, MUC2, CLEC11A, BPIFB1, UBN1, PPHLN1, CGGBP1, NDUFS3, SBDS, GSK3A, RNF169, C19orf53, RPP25, CDC26, DEF8, PSME1, ISG15, HAT1, PSMA4, AASDH, RLIG1, PPIP5K2, ATP6V0A1, ATP1B1, AKR1C2, PPIG, BRI3, TNFRSF1A, IRS2, PSMD12, RBM4B, PSPH, MRPL13, HCCS, NOAZFP, EIF1B, TMEM50A, SCD, EMC7, WBP2, CHORDC1, CHKA, RAMAC, RSRP1, AVPI1, DERL1, SERPINA1, P4HB, KPNA2, IGHMBP2, CEACAM6, HNRNPD, CCN1, ETF1, UTP23, FN1, MAT2B, PBDC1, POLR1D, UIMC1, ARL4A, SRP14, HIF1A, MUC1, TRAPPC4, SQLE, DNAJA1, MTF1, YWHAH, ZBTB11, TIMM8B, TAF3, ZNF420, LRRFIP2, ST7, SKIL, TGS1, SLC25A53, AGR3, EAPP, TIMM50, FOSL2, KHDC4, DDX5, NUDC, RAP1B, EMC9, MYLIP, ACTR8, DUSP4, SLU7, ST3GAL4, SUPT4H1, DUSP11, SLC3A2, DCUN1D5, RBMX2, RPF2, CCDC82, FADS2, ARF4, JMY, SCYL1, RND3, TSPAN13, TRAPPC2L, ACTR6, HNRNPH3, ATP6V1A, VTA1, LGALS3, LUC7L3, PSMD4, C9orf85, ARRDC3, PTPMT1, MAPRE1, NFKBIB, BLVRB, XRN2, BET1, ALDH3B1, PPP1R15A, ATP6V1B2, PPP6C, MDK, ZNF669, DUSP23, ATP6AP1, NXT1, ANGPTL4, ARPP19, TSPAN8, NFIC, PSMA1, PPWD1, IFT57, STK17A, MXD1, GNA13, CD59, HSPA9, SF3B6, BOD1L1, TAF9, DNAJB9, FTL, MRPS16, RBM8A, RBM48, RRAGA, PMM2, TMEM167A, DENND10, RAB2A, PPP1R16A, SKAP2, RNF113A, MRNIP, YBX3, CCT3, COX17, POLR2G, BNIP3L, COMMD8, IDH3B, TPI1, IL18, EIF3J, PRPF31, WBP11, SNRPC, TPR, MAT2A, MRPS26, TFPI, NECAP2, EBNA1BP2, DNAJB11, BAD, TFF3, MIMS1, NXPH4, KLC1, MED17, TMEM115, UBE2W, GPBP1, PAG1, MYL12B, IRF1, INSIG1, DNAJA2, TMEM219, CHTOP, TSPO, OCIAD2, MBIP, PDIA6, NDUFA5, DCBLD2, PRPF38B, VAPA, TMSB4X, PIGL, POLR2C, AMD1, PFDN2, RO60, YBX1, HNRNPU, ZNF263, AUP1, SPRING1, DRG2, METTL2A, NUB1, RPP30, SNX2, BEX5, SQSTM1, SNAP29, MGAT1, TBK1, CLEC2B, WASHC5, PSMA5, BAZ1B, UBB, COX6A1, LCORL, MRPS18C, RAB5C, PSMC4, NDUFC1, CDCP1, CYREN, CCT6A, MECP2, RNF185, SLC35G2, SYNRG, CDH17, MORF4L1, CDS2, MAGOH, FTSJ3, RAB7A, KLF4, NTMT1, LACTB2, SNRPF, ATP6V0E1, ZNF84, POLR2H, RIPK2, SDHAF3, TMED9, ANXA1, RASSF7, UTP11, DERL2, RPRD1A, KRT19, LAMTOR1, PDAP1, HPCAL1, SEC14L1, TCEAL9, CRBN, ZCCHC10, UBE2E3, RAD51C, TMEM218, PARP14, TFF2, CMSS1, WDR74, KLF10, ERV3-1, UBE2G1, JPT1, TPM4, ZFAND5, MORF4L2, TATDN1, ENOPH1, MRPL44, ZNF844, RRAGC, U2SURP, TOMM5, COQ10B, GRB2, C1orf122, OSER1, H2BC21, STK24, RAMP1, MTRR, TUBB2A, SNRPD1, CAMK2N1, MUC5B, CPEB4, ERH, SMPDL3A, DXO, COPRS, SNRNP25, SLC35A1, B3GAT3, CCK, PLEKHF2, PGK1, MRPL58, NSL1, GRPEL1, SLC38A2, KMT2E, NDUFAF4, FBXL15, SLC37A3, FARSB, ZFP36L1, PLAC8, DHX9, EIF2B2, PILRB, DDIT3, HBP1, FAM32A, FAM162A, ABCF3, MRPL10, PRELID1, HGD, LPP, DNAJC7, NDUFAF1, PSMB6, TFB2M, POLR1H, RAB10, NR1D1, NANS, PSMC3IP, LSM10, RNF139, MRPL12, SEC61B, ANAPC5, MED10, OAT, SRSF11, SOD2, ILKAP, IGFBP3, CLDND1, SLC2A1, SLC71A1, PAFAH1B1, MRPL45, PCMT1, TRIAP1, MTDH, RWDD1, MRPL37, H2BC15, ARL8B, PPP1R1B, PHAX, SLC16A3, ATG12, GPBP1L1, YTHDC1, GPATCH8, BEX3, DPM1, EIF4E, UBC

Column: ADVS-8-2003897-s003.xlsx-Table_S11-Unnamed_42
Caption: performing differential gene expression analysis to identify the identity of each cell cluster (Table **S2**)  Supplemental Table 2  Click here for additional data file
Genes (980): PCNP, SPINK1, CD74, BRD2, TRA2B, RBM39, HNRNPDL, TMBIM6, CA9, NDUFV3, PDXK, NDUFS4, MRPS34, SLC38A2, PCLAF, JTB, UBL5, MRPL13, SELENOK, BHLHE41, RPL38, EMC7, ACP1, ITGB1, BRI3BP, VEGFA, FTL, CLDN2, PTGES3, SNRPD1, NDUFA6, OLFM4, PSMD4, PSMC3, CD59, HSD17B10, GINS2, GPRC5A, RPL22, SPINK4, ATP5PF, BANF1, HLA-DQB1, WDR83OS, PF4, TP53, RRP15, DNAJC2, TMEM54, SCNM1, IL32, EEF1D, TTC1, CHCHD7, RNASET2, TXNL4A, DNAJC4, NDUFV1, SMIM13, SURF2, GAPDH, SOX4, CHMP2B, PAXX, NQO1, TRAPPC4, PAWR, UBE2B, ZNRD2, CCDC12, CISD1, TMA7, MTPN, YAF2, TMED4, CALR, NXT1, B2M, EBNA1BP2, CES1, SET, MSMO1, COX5B, SLC3A2, NDUFA12, PSMA7, DNMT1, LGALS4, TCEAL9, SERF2, SEZ6L2, UBB, NPM3, UROD, TKT, UFC1, CDC42, SON, PPDPF, SPATS2L, NDUFA8, TRAPPC2L, MAP1LC3B, GABARAPL2, PIN4, IDH3G, PSMA4, FRG1, EEF2, CYC1, NUDC, ABHD12, IER3, COPS9, MDH2, SERPINA1, ZNF581, APPL1, NDUFB11, KRTCAP2, ZNF428, LSM4, MDH1, TNRC6B, EIF1B, PIN1, C8orf33, NOP10, G0S2, RALA, LRMDA, DHPS, SUMF2, HNRNPU, PPP1R14B, TUBB, H2BC5, SRSF11, CFL1, NTMT1, TES, PTMA, EMC3, XBP1, BRI3, RARRES2, HSP90AA1, SYF2, CYSTM1, CLEC2B, SCAND1, RHOB, FDPS, PHLDA2, NDUFA3, ITGA3, CRACR2B, HES4, ALB, SCD, CKLF, CKS2, PSMB3, EIF3J, OAZ1, ARLN, ATF4, FAM174C, PGAM1, BCAP31, HSP90AB1, NANS, SCUBE1, GTF2A2, MTX1, MKNK2, PEBP1, CAMTA1, ADISSP, RBX1, TPM3, SRRM1, TAX1BP1, TMCO1, SUB1, VAMP8, MED19, BUD23, LAMTOR4, APOC1, COMMD3, PRDX6, SERPINA11, ATG101, CD151, TOP1, NDUFA11, RPL21, BACE2, TSPAN8, LY6E, PSMB1, WBP4, VPS29, ARL3, UQCR10, TRMT112, HSPE1, UBE2A, WFDC3, GSTM3, GPATCH4, TCEAL4, PDZK1IP1, RNASEH2A, H2BC12, PEMT, WTAP, PCMT1, MRPL21, ADAM17, DCXR, ATP5MC1, SRRM2, AAK1, TPI1, MEA1, PDRG1, CD163L1, CDCP1, AKR1B1, MED31, NSRP1, FYRD1, C11orf58, KMT5A, HCFC1R1, SERTAD1, PGC, OST4, XRCC6, TMEM141, PSMB9, DNAJA1, COPE, NDUFS5, TMED9, BCL2L12, FABP5, DDRGK1, UPF3A, APOL1, DDX27, CFAP119, EIF1, MRPL23, SRI, ELOC, IGFBP3, COXFA4, MRPL18, HSBP1, POLR1F, HACD3, CDK4, EIF3K, NDUFAF3, UBE2K, PABPC1, SNRPB, ATP5F1D, LRRC75A, RALY, EIF5AL1, RBIS, CNN3, POLR2L, SSR4, HSPB1, PSMB6, CYB5B, BNIP3, PGP, CXCL1, MCL1, PSIP1, NDUFA13, H4C8, ALDOA, SRP14, BTG1, MRPL52, SOD1, PRELID1, RFXANK, EFNA1, ANXA2, TPM1, SRSF10, CARHSP1, DAP3, STMN1, METTL26, VDAC1, CENPM, EMP3, PET100, ECH1, RPS24, NDUFB10, IAH1, CHMP1B, FZD4, COX7B, DDIT3, CIAO2B, NDUFV2, NDUFA2, ERRFI1, PQBP1, HSP90B1, AZGP1, TMEM134, NHP2, TSTD1, SDC4, HSBP1L1, CTNNB1, MALSU1, RP9, SQSTM1, CCT2, PPA2, C4BPB, EDF1, NIT2, EEF1A1, IFI6, TRA2A, MRPS18C, PMAIP1, NME1-NME2, NFKBIA, CCDC59, REXO2, BIK, SAP18, POLD4, HMGB2, MRPS21, UQCRB, FKBP3, PRDX4, LYZ, SELENOS, HNRNPH1, SLC2A1, UQCC5, NDUFC1, IFT22, MRPS15, U2SURP, TSPO, ACTG1, TOR1AIP2, AURKAIP1, CENPV, UBE2M, CENPN, TXNL1, COX8A, TMEM219, CCNQ, CHI3L1, PARP1, CALM2, EBP, EEF1E1, ISOC2, COPS6, TECR, PARK7, NAA50, FKBP11, UPP1, CHCHD1, POLR2H, MYL6, CDK11A, SERPINE2, FXYD2, PSAP, RAB11A, DAD1, SF3B5, VKORC1, MRPS25, GCHFR, PNISR, CEBPG, HNRNPD, MAGOH, EPRS1, RAN, ARPC5L, ZBTB38, TMEM45A, ZNF593, SERBP1, CLTA, CLPP, COA1, MRPL47, TALDO1, QTRT1, SVIP, SNRPE, MRPL24, H3-3B, FXYD5, CHCHD2, POLE3, PAIP2, SKP1, RPL36, UBXN11, NDUFB7, AFMID, DMBT1, TNFRSF12A, ZFAND5, ZFPL1, TRMT10C, MDK, BST2, UPF3B, PI3, CPNE3, ABCF1, MRPS14, AVPI1, SLPI, ZMAT2, SELENOM, TPRKB, ERH, GAMT, CD63, NDUFB6, PSMC5, SNRPB2, QSOX1, AK2, NUPR1, NDUFB3, JPT1, CD81, PDIA4, PRDX2, MT2A, PA2G4, UXT, AGR2, ZMYND8, AKR1C1, FSCN1, MRPS7, ATP5MK, MGST3, SNRPA, MRPL32, EGFR, MTIF3, CETN2, COMTD1, ORAI3, EIF4EBP1, MRPL12, LGALS1, ARF3, GTF2H5, ATP5F1C, RPL22L1, RSBN1L, TMEM120B, RPS19BP1, MPC2, CREB3L3, PPP1CB, HMGB1, SERINC2, PSMA5, KRT18, DNAJC8, NUTF2, TOMM5, HNRNPA3, ITPA, COX6C, TXNRD1, EIF3E, UBE2S, PFDN4, SAT2, DYNLL1, TIMM13, VPS28, MRPL41, COX6A1, MT1G, HP, COMMD4, BSG, AP2S1, PFN1, AUP1, COX7B2, PHPT1, GPX1, SLIRP, ADRM1, MUC1, S100A11, CCDC124, RPS27L, ARL16, TIMM44, PSME2, PSMB11, SNRPF, UQCRH, ZFP36L1, H2AC18, SLCO4A1, MMP24OS, FN1, RBM8A, CAMK2N1, NDUFB1, AIP, ATP5IF1, HSPA8, SSBP1, STARD10, SUCLG1, UGP2, CSNK2B, RNMT, SOD2, ANAPC11, LDHA, ALG3, CDC42SE1, IFI27L2, TK1, ATOX1, NDUFS3, SNU13, HLA-A, ITGA5, DERL1, RANBP1, UQCRFS1, SSRP1, RPS27A, ENO1, IDH3B, ANP32A, MT1X, CPS1, CPD, HNRNPA2B1, COMMD1, PSMD7, NSA2, TMC5, MUC6, FAM50A, PDCD5, CLEC2L, TAF1D, FAM133B, HSPA1A, CBR1, DDX39A, PHB1, TYMS, FNDC4, DDX24, CCDC25, NEDD8, ATP1B1, PKM, NPM1, UQCC2, APOO, MED10, BOLA3, THOC7, RPL31, DRAP1, ZFP36L2, NUCLEOLIN, PSME1, DPM2, RNF5, EIF5B, TMEM126B, YTHDF2, PNPLA3, TDG, NAA20, DPM3, LYAR, CCDC85B, TBCB, FIS1, P4HB, WFDC2, MDM4, POLE4, TUBA1C, CDC37, FDCSP, C1orf35, PON2, TXNDC17, NUDT11, BEX3, ECHS1, UFD1, FAU, H2AC6, IMP4, MT1A, IZUMO4, GUK1, UBE2L3, MUC12, SFN, LAGE3, GSTO1, MRPL27, CD320, TAGLN2, PFDN5, C12orf57, SAA1, SYAP1, ORM1, TMEM160, TIMM50, CSTB, SPCS1, MTRFR, PPIB, DYNLRB1, NUDT1, HSPBP1, UBC, DNAJB1, DMAC1, RNF181, GGCT, PPP1R15A, SEC62, RSRC2, PRRC2C, OCIAD2, SMIM26, CALM1, MAD2L2, MRPL33, TUFM, NDUFA1, CSN3, MNS1, ISG15, HINT1, NDUFAF4, RHEB, AAMDC, TGM2, SNRPD2, CNIH4, LMAN1, TMEM147, NMB, GET3, MGST1, GADD45B, MUC5B, APRT, TUBB4B, GPX4, UBA52, ARPC3, PDIA3, RAC1, CDKN2A, AHNAK2, STC1, IRF2BP2, DSTN, H1-2, TCOF1, FLAD1, MAP1LC3A, TUBA1B, HSPD1, COX7C, NDUFB9, DBI, CLU, CHRDL2, SRM, NOP16, ERGIC3, CCL20, TFPI2, ELF3, DCTPP1, PSMA1, MT1F, PTTG1IP, BZW1, NAA38, POLR2E, ATP6V1G1, IFITM2, SAA2, NAXE, HNRNPK, CKS1B, MYL12B, ESF1, PFDN6, S100A16, UBXN1, DHRS3, ANP32B, PFDN2, AIMP1, PSMC4, SAR1A, DNPH1, NDUFAB1, COX19, ENY2, NCBP2AS2, GLRX2, HYI, CYCS, SPCS2, NNMT, EIF4A1, SEC61G, KRT10, XRCC5, LSM3, TXN, EXOSC5, PRMT1, TMSB4X, NPC2, ARF4, AMBP, CA12, TMEM123, NUCKS1, LCN2, EIF5, RTRAF, SSB, RPL39, NAA10, TMEM258, AKR1C3, ATP5MF, BLOC1S1, H3-3A, CCT4, GNG5, NDRG1, BUD31, RAB5IF, MCTS1, STUB1, PSMD8, B4GALT1, RSL24D1, ATP5MG, GLRX, ATP6V0E1, IL33, NUDT5, IFITM3, TAF9, DGUOK, HMGN2, TFF2, MRPL20, PSMB2, COA6, PSMB7, NDUFAF2, IFI27, HCCS, NDUFB4, MIF, SNRPC, CMSS1, SNRPD3, CDKN3, COX4I1, EIF2S2, SF3B2, KMT2E, HES1, POLR2G, LRP1, MYDGF, IER2, SLC25A26, SREK1IP1, YWHAB, TIMP1, PPP1R16A, C12orf75, HILPDA, ATP6V0B, CUTA, SELENOH, ARGLU1, PRODH, YBEY, BEST1, MRPL4, MANF, CSTA, CRIP2, HLA-B, FAM162A, GRPEL1, GNG11, S100A10, CITED4, SMARCA4, TUBA4A, RPL36AL, NR4A1, NME1, BIRC5, CACYBP, PPIA, GRN, ZFAND2A, PSMG1, ATP5ME, SEC11C, C3, COX6B1, PLP2, CBX1, ATP6V1F, CCDC107, MRPS26, LAMTOR2, HMOX1, SLC25A39, MRPL58, UBR4, GAGE2A, ATG12, DNAJC1, NOSIP, UQCRQ, PARP11, RAB2A, ROMO1, TBCA, MICOS13, CHMP2A, CENPF, PAFAH1B3, PRDX1, S100A6, BIRC3, TMEM50A, MICOS10, PMF1, NDUFS7, MRPS33, CIB1, RSRC1, POLR2K, SRSF6, ATP5MC3, NDUFC2, NQO2, DDT, SAT1, CAV1, PGK1, HDDC2, SRSF7, NDUFB2, SLTM, COX7A2, COL6A1, KDELR2, EIF5A, CCND1, MT1E, RNF114, C1orf56, EIF6, TFF3, CHTOP, HIGD1A, GADD45A, MRPS6, PIGR, COX16, CEBPD, CTSC, OSER1, TIMM10, CCNI, MRPS23, PTTG1, BORCS7, SF3B6, COX14, POMP, UBE2D3, ATP5F1E, ARPC4, S100A8, NUCB2, MRPL22, ALKBH2, RRBP1, IER5L, BID, SNRPA1, TMEM106C, MYL12A, ORM2, GADD45GIP1, ATP6V1E1, LSM7, H2AZ1, C19orf53, S100A9, MORN2, ZC3H15, PLIN2, CEBPB, POLR1H, ATP5PD, UQCC3, ST13, IFT25, CST3, SDHB, ERP29, DDX18, SELENOP, RAB13, SNRPG, CIRBP, NDUFS8, MRPS11, SPTY2D1, CLDN3, EIF2S3, CYB5A, SCAMP3, U2AF1

Column: ADVS-8-2003897-s001.xlsx-HCC-10_tissue_hg19_multianno-Unnamed_6
Caption: 2A. Patient‐specific clustering was reflected by the unique tumor mutation characteristics of individuals (Table **S1**)  Supplemental Table 1  Click here for additional data file
Genes (39): PCDH9, ARID1A, GPC5, SETD2, KCNMA1, MUC16, KMT2A, ZNF493, PSMB6, LRRC4C, PTEN, TMEM207, RANBP2, ATRIP, CPN2, SLC22A25, VCPIP1, SLC22A15, TLNRD1, DENND2B, NBEAL2, COXFA4, RPS19, ITGAL, CRYBG3, CLUH, PRSS54, CDC27, OR8J1, WDR17, RSF1, PLEK, OR5D14, ASNSD1, TAOK2, LRCH1, ZNF14, FRG1, MYPOP

Column: ADVS-8-2003897-s001.xlsx-HCC-10_organoid_hg19_multianno-Gene_refGene
Caption: 2A. Patient‐specific clustering was reflected by the unique tumor mutation characteristics of individuals (Table **S1**)  Supplemental Table 1  Click here for additional data file
Genes (34): ZNF343, STARD3, LANCL1, TTLL1, ALPK1, SLITRK6, ZNF729, ATP8B2, IPO5, ABCC9, MYCBP2, SKIDA1, PCOLCE, CDC27, DNAH5, KANSL1L, DTNB, LCE3D, TGM6, ITPR2, PCSK2, ACTR10, IGLL1, PCDHA1, ADGRB3, OR9A2, AKAP13, TSLIG2, LRRC66, SETBP1, TRIM73, BAG1, PROB1, RELN

Column: ADVS-8-2003897-s001.xlsx-ICC-161_tissue_hg19_multianno-Gene_refGene
Caption: 2A. Patient‐specific clustering was reflected by the unique tumor mutation characteristics of individuals (Table **S1**)  Supplemental Table 1  Click here for additional data file
Genes (89): EPHX4, LOXHD1, UBXN4, CTTN, GON4L, FCAMR, TDRD6, ASB14, DISP1, TMED5, EIF5B, BZW2, KRT4, FRAS1, RHPN2, KRTAP10-6, CMYA5, HMG20A, SLC32A1, PREX2, GPATCH1, AOX1, TEX9, ADAMTS6, VCAM1, CHRD, SPINDOC, GRIA1, ZNF292, DNAH9, MUC19, EBLN1, SPINK5, GAREM2, GPS2, TTN, EXD3, NHS, PWWP3B, SLC20A1, KCNK15, MALRD1, GTF2I, DCBLD2, IGSF3, CSRNP1, RNF213, AAAS, POM121, KCNA6, WDR3, POLR1G, PLXNA2, TCHH, ME2, NPPA, DHX29, PTPRN2, CCDC180, SLC26A7, IGSF9B, WBP11, ADAMTS5, CEP290, SART3, PTPN14, ZNF236, TBC1D12, CRYBG1, WNK2, SEMA5A, L3HYPDH, NSMF, CCDC60, AGO2, VPS13C, FKBP9, ARL15, NMUR2, FBXL15, CTTNBP2, TOR1AIP1, ZYG11B, PSG7, ATRN, DNAH8, USP15, NCSTN, ZNF528

Column: ADVS-8-2003897-s001.xlsx-ICC-161_organoid_hg19_multianno-Gene_refGene
Caption: 2A. Patient‐specific clustering was reflected by the unique tumor mutation characteristics of individuals (Table **S1**)  Supplemental Table 1  Click here for additional data file
Genes (147): KARS1, ZC3H14, SLC27A6, PRR14, GTF2I, CCDC60, IFITM3, MKX, WDR3, JMJD8, DBN1, TAF15, UBXN1, MALRD1, HMG20A, WNK2, SPINK5, FRG1, LMO7, FBXO40, CCDC18, L3HYPDH, PLXNA2, CCDC124, LMNB2, ISLR, KCNH1, SPINDOC, CYC1, CSMD3, CSRNP1, AGO2, IGSF9B, AKT1, PNISR, LPO, MCM3, DHX29, MRPL12, PUF60, SLCO3A1, ADAMTS6, GON4L, TMED5, CCDC180, NSMF, NPPA, WBP11, ATRN, USP15, TARS1, CMYA5, OR4C16, LAMB2, ATP5PO, MAZ, AOX1, PREX2, COL3A1, PTPRN2, SIT1, TRABD, MRPS14, WDR74, TUBB4B, HDLBP, ADAMTS5, TDRD6, SIGLEC10, ZNF292, CSNK1G3, CASZ1, RRAS, FOSB, FBXL15, HGS, IRF4, ANKRD33B, FLNA, FRAS1, NHS, DNAH8, ME2, PTPRF, BZW2, GDI1, SART3, NMUR2, RANGAP1, NT5DC2, DYNC1H1, SEMA5A, KRT4, GPS1, ACD, ARL15, DNASE1L1, MED12, DNAH9, DCBLD2, DYM, PTPN14, CACNA1A, COPA, ASB14, ACADVL, VCAM1, POLR1G, NCSTN, EPHX4, GAREM2, KMT2A, BMAL2, AGRN, SLC32A1, ALDOA, CEP290, KCNK15, DOCK11, TBC1D12, EXD3, SLC20A1, AAAS, HNRNPA1, METTL17, RNF213, DISP1, CRYBG1, PSMC4, TOR1AIP1, ZNF629, TCHH, TAS2R30, EBNA1BP2, CTTN, SLC26A7, CD68, TP53, CHD3, SUPT5H, PCDHGA9, GPS2, COX4I1, OPA1, ATP10B, EBLN1, CSNK1A1L

Column: ADVS-8-2003897-s001.xlsx-GBC-270_tissue_hg19_multianno-Gene_refGene
Caption: 2A. Patient‐specific clustering was reflected by the unique tumor mutation characteristics of individuals (Table **S1**)  Supplemental Table 1  Click here for additional data file
Genes (13): HIGD1A, CCDC107, ITGAE, DSCAML1, ROBO2, TAF1B, AHNAK2, GAB4, FREM3, C7, NKX2-3, NPAP1, SMARCD1

Column: ADVS-8-2003897-s001.xlsx-GBC-270_organoid_hg19_multianno-Gene_refGene
Caption: 2A. Patient‐specific clustering was reflected by the unique tumor mutation characteristics of individuals (Table **S1**)  Supplemental Table 1  Click here for additional data file
Genes (63): ID4, PABPC1, LYST, PRAMEF2, CDK10, CNTN2, OXNAD1, PPAN, SMARCA2, OCA2, PAX3, TMEM132E, TTC21B, ANKRD30B, MRPL22, GFM1, RNF225, KCNK16, ARHGAP23, NUDT9, ECD, SMARCD1, JPH1, CD2, URGCP, TP53, ZNF486, MEN1, PIGO, CROCC2, OR8K3, NKX2-2, DSCAML1, RAN, PSMB6, PTGIS, SPEN, RUNX2, NRXN2, HMG20A, IBSP, TNFRSF10A, RPEL1, RBL2, BRD4, ZNF469, TAFA1, DCC, STK11IP, SOCS1, PTPRM, SHC2, TRAF2, CEP295, BARD1, KARS1, ATP10A, INSR, ABHD1, NME3, BTBD6, APBA1, BPTF

Column: ADVS-8-2003897-s001.xlsx-HCC-272_tissue_hg19_multianno-Gene_refGene
Caption: 2A. Patient‐specific clustering was reflected by the unique tumor mutation characteristics of individuals (Table **S1**)  Supplemental Table 1  Click here for additional data file
Genes (71): OR5T3, C14orf93, TMEM177, PPCDC, NBEAL2, RBM27, BCLAF1, MTMR4, NLRP10, PCDHGA5, MAMDC4, AHDC1, AARS1, FAM90A1, SORCS3, SEC61A2, PRR5L, CATSPERD, SEC63, PSRC1, KIF26B, ZNF600, ASAH1, KLHL1, SEZ6L2, GALE, FAT1, E2F2, ASB18, CEP250, PLP1, EDRF1, SART1, LAMB2, GNAS, KCNIP1, LMNTD2, ZFTA, DENND6A, ZNF347, MEI4, TOR1A, SBF2, MZB1, TEX2, LRTM3, C11orf16, ILDR1, HRNR, UNC80, ERN1, COL7A1, HTRA3, SLC35D4, SHROOM2, TMEM248, CDH23, ADAD2, NFKBIA, MYT1L, PXDNL, CUL3, CLEC4F, TOMM70, DRC11, SORL1, ATXN7L1, FOXF1, IFT46, OR10G7, ZNF492

Column: ADVS-8-2003897-s001.xlsx-HCC-272_organoid_hg19_multianno-Gene_refGene
Caption: 2A. Patient‐specific clustering was reflected by the unique tumor mutation characteristics of individuals (Table **S1**)  Supplemental Table 1  Click here for additional data file
Genes (76): MZB1, PRB4, FOXF1, PRR5L, SART1, LRTM3, MTMR4, COL1A2, PSRC1, CUL3, ERN1, CATSPERD, SEZ6L2, PPCDC, LAMB2, IGFBP7, ZFTA, NT5C3A, C14orf93, NOP53, AARS1, SEC63, SEC61A2, CDH23, AEBP1, KLHL1, CLEC4F, C11orf16, GALE, EDRF1, KIF26B, NSRP1, KCNIP1, ZNF600, ZNF347, SORCS3, MYT1L, RBM27, TOR1A, ZNF492, UNC80, TMEM177, COL3A1, FAM90A1, PXDNL, NLRP10, PABPC1, TEX2, SBF2, BCLAF1, FN1, LEPR, E2F2, NFKBIA, OR5T3, AHDC1, GNAS, SLC35D4, CEP250, MEI4, DENND6A, FAT1, NBEAL2, SHC3, PLP1, ILDR1, MAMDC4, COL1A1, DRC11, HTRA3, COL7A1, TMEM248, TOMM70, LMNTD2, ASAH1, ADAD2

Column: ADVS-8-2003897-s001.xlsx-HCC-277_tissue_hg19_multianno-Gene_refGene
Caption: 2A. Patient‐specific clustering was reflected by the unique tumor mutation characteristics of individuals (Table **S1**)  Supplemental Table 1  Click here for additional data file
Genes (133): OR1K1, HERC2, RTF1, NLRP4, PTCH2, CDC27, TTC23, FARS2, SPTA1, TP53, EIF2AK4, PANK4, TJP2, SIRPG, SETD3, CDH18, CSMD3, KCNF1, FAT3, LOXHD1, OBSCN, WWP1, RNF149, DOCK8, ABLIM3, NNAT, EXO1, BCKDHB, KCNQ3, TRIM47, CDC42EP4, TFDP1, POLQ, ESPL1, PRTG, TMEM169, CKMT1A, PIEZO2, PALLD, PCNX4, GBGT1, CHN2, DIAPH1, SPHKAP, AZU1, PKD1, UGT8, LDHAL6B, CACNA1S, TRAPPC9, PSEN2, ARSI, ONECUT3, SBK2, RAD54L2, IGFN1, APOL2, NDRG4, TAF15, LAMTOR5, ZBTB17, MAGEL2, DNAAF4, HDGF, GRN, TRPS1, ANKRD34C, SETDB1, HEBP1, RELA, HTR7, PEX3, ZNF831, FRMD4B, HECTD3, DLGAP1, TTC39C, EYS, ABI3, ELF4, EFR3A, SLC1A4, LCP2, NLGN2, LTB4R, CFAP46, NAIP, KCNH6, NUP155, IPO8, PTPRD, OR4C13, TRIML2, PCNX1, SPTBN5, REPS1, BCL11B, DNAAF3, CCDC102B, SIGLEC6, NCAN, DDX53, FGA, CCDC144A, KDM5D, PNMA5, RBFOX2, CBLB, FOXS1, TG, ERGIC2, ZNF584, OVCH2, MEX3D, LYRM2, OR4D1, LTF, GDI1, PHF3, POLR3C, SPAG17, GALNT18, ZNF208, ABCA12, LRGUK, PRDM16, WDFY4, HMX1, ASZ1, PNMA6E, EPHB2, RNF135, EIF3B
